Gene lists read by software from the paper's tables and supplementary files (Rummagene). Names were converted to human gene symbols, whatever the organism studied; row order is not kept.

Genes (11): USP34 USP24 USP9X USP1 USP12 USP21 USP29 USP7 USP2 USP18 USP14
Column: fphar-15-1356634.nxml-TABLE_2-Gene_symbol

Paper: PMC11632177
